Paper: PMC6902583
Gene lists read by software from the paper's tables and supplementary files (Rummagene). Names were converted to human gene symbols, whatever the organism studied; row order is not kept.

Column: 12906_2019_2769_MOESM4_ESM.xlsx-Sheet1-Unnamed_2
Caption: showed that neuromodulation of SXSM is mainly via affecting the ADR receptor family (Fig. **4**)  Additional file 4: Table S4. Common targets for disease and drug components
Genes (29): TNF, ADRA2A, PPP2CA, SIRT6, ADRA1D, HRH1, NR3C1, TXN, SLC6A2, CCL2, VEGFA, MMP9, SLC6A4, MPO, ADRA2B, ADRA2C, TGFB1, SERPINE1, ADRB1, PIK3CG, ADRA1A, VWF, PTGS2, TIMP1, MMP2, RHOA, ADRA1B, IL6, HMGB1
